Source: Rummagene, which extracts columns of genes from supplementary tables. Genes are given as human symbols even where the study used another organism, and not in the table's order.

Genes (21): CHPT1, YAP1, PLEKHN1, TRPM4, ALOX15B, EFNA4, STEAP2, TACSTD2, SLC44A4, REEP6, AQP3, ADRB2, CLDN8, SLC45A3, TMPRSS2, EGF, STEAP1, OAS2, PLA2G2A, CCND1, FOLH1
Column: pnas.1802354115.sd02.xlsx-Sheet1-Dataset_S2_Cell_surface_genes_enriched_by_rank_overlap_analysis_in_PrAd_and_NEPC

Genes (47): PCSK2, FMN2, DLL3, RET, KCNJ6, KCNC1, DNER, RNF183, SLC26A9, RGS7, KCNK3, KCNMB2, SEZ6L, KCNB2, PGBD5, DNM1, SCG2, SCN9A, GNG4, KCNH8, PCDH8, CEACAM5, RPRM, SEZ6, GNAO1, BAALC, CHRNB2, SLCO3A1, RGS16, C14orf132, SH3GL2, KCNK10, CRTAC1, KIRREL2, NRXN1, PLXNA2, NRSN1, KCNH2, GRM8, NRCAM, RIMBP2, ADD2, DSCAML1, CABP7, SLC36A4, HRH3, RAB3C
Column: pnas.1802354115.sd02.xlsx-Sheet1-Unnamed_2

Paper: PMC5949005
